Paper: PMC5446778
Source: Rummagene, which extracts columns of genes from supplementary tables. Genes are given as human symbols even where the study used another organism, and not in the table's order.

Column: v1.xml-Table_1-Gene
Genes (38): SNAP29, EXOC7, RALA, EXOC2, IKBKG, EXOC3, NAPG, VAMP3, IKBKB, SNAP23, SYTL4, EXOC1, VAMP2, CHUK, VAMP5, UNC13D, VAMP4, RAB27B, SYTL1, STX8, EXOC6, STXBP2, SNCA, STX4, STXBP5, EXOC8, STX11, NAPA, EXOC4, STX2, VAMP7, STXBP1, SNAP25, RALB, NSF, STXBP3, VAMP8, EXOC5
